Paper: PMC12032298
Source: Rummagene, which extracts columns of genes from supplementary tables. Genes are given as human symbols even where the study used another organism, and not in the table's order.

Column: 41598_2025_Article_98992.nxml-Table_2-Gene
Genes (15): ADGRV1 ALDH1L1 PTPN7 NOX4 ELF2 TMEM70 AGXT SESN2 SMC4 MYSM1 LMO1 MTHFR PRIM2 GCKR PDE4DIP

Column: 41598_2025_98992_MOESM1_ESM.pdf-0-Genes
Genes (36): NDRG2 SMC4 SLC1A4 ASPG MLXIPL MYSM1 LMO1 PAH SLC7A2 GCKR SLC38A4 ARG2 HOGA1 PTPN7 DPEP1 GLS BCL7B ALDH1L1 CPS1 GCSH LTA4H PRIM2 RANBP3L SESN2 PRODH ELF2 GLS2 NOX4 ARG1 ADGRV1 SLC7A6 ALDH2 PDE4DIP PSPH SLC7A11 PPM1K

Column: 41598_2025_98992_MOESM1_ESM.pdf-1-Genes
Genes (20): ALDH2 PHGDH SMC4 TMEM70 CPS1 SLC7A2 PDE4DIP GLS2 MTHFR SESN2 PSPH AGXT ALDH1L1 GCKR PPM1K PRIM2 PRODH2 SLC16A10 SLC38A4 TAT

Column: 41598_2025_98992_MOESM1_ESM.pdf-2-Multi-ethnic
Genes (9): SLC7A2 ATP5F1B PDGFRL SLC38A4 PPM1K GCKR GLS CPS1 MIP

Column: 41598_2025_98992_MOESM1_ESM.pdf-2-Japanese_1
Genes (19): SLC16A13 AJAP1 NUF2 SPRYD4 NEMP1 ARG1 PRDM5 SS18 SH3D19 BCL7B COL14A1 PRNP TNS1 GCKR CDKAL1 PDPR PRMT8 CELF4 ASPG

Column: 41598_2025_98992_MOESM1_ESM.pdf-12-Multi-ethnic
Genes (10): REV3L ZNF19 PHLPP2 GCKR PMFBP1 SUMF2 CPS1 MARVELD3 SLC16A10 PPM1K

Column: 41598_2025_98992_MOESM1_ESM.pdf-12-Japanese
Genes (8): SMC4 PDE4DIP GLS2 TMEM70 SLC7A2 GCKR SESN2 PRIM2

Column: 41598_2025_98992_MOESM1_ESM.pdf-12-Japanese_1
Genes (11): GCKR HLA-DQB1 TRHDE CSMD1 SLC16A10 ZFHX3 PPM1K BEND7 SLC38A4 TAT LRRC74A

Column: 41598_2025_98992_MOESM1_ESM.pdf-18-Gene
Genes (10): ARG1 PHGDH AGXT GCKR CPS1 GCSH ARG2 PSPH MTHFR ALDH1L1
